Paper: PMC11525171
Source: Rummagene, which extracts columns of genes from supplementary tables. Genes are given as human symbols even where the study used another organism, and not in the table's order.

Column: 41588_2024_1900_MOESM4_ESM.xlsx-ST6_-_SNP-gene_associations-Unnamed_9
Genes (33): A1CF ACAA2 ACTR1B BCL11B BRD3OS CHRDL2 CLDN4 DACT1 DCBLD1 FADS1 GNA12 HIVEP1 LMOD1 LRP1 LTBR MAB21L2 NTN4 PCNT PIBF1 PREX1 PRICKLE1 PTGER3 QTGAL RAB23 SENP8 SLC25A26 SLC25A48 SMARCA5 STK39 TFAP2C TRPC6 UGT8 UTP23

Column: 41588_2024_1900_MOESM4_ESM.xlsx-ST6_-_SNP-gene_associations-Unnamed_10
Genes (22): ACTR1B ASAH2B B3GNT8 CIB1 COL15A1 COPG2 DIP2B FAM177B FHL3 GPATCH1 HAPLN1 IGHMBP2 KIF20B P4HA3 PREX1 PTGER4 RAB20 RIBC2 SFMBT1 SLC25A26 STK39 TMED6

Column: 41588_2024_1900_MOESM4_ESM.xlsx-ST6_-_SNP-gene_associations-Unnamed_15
Genes (42): A1CF ABHD16A ACTR1B ANO1 ARHGAP42 BAMBI BCL11B CEP126 CHRDL2 CLDN4 CRTC3 DCBLD1 DIP2B EDN1 FADS1 FHL3 FOXC2 FUT2 GNA12 GPATCH1 GREM1 KLF5 LMOD1 LRP1 MAB21L2 PCNT PIBF1 PITX1 PLEKHG6 PREX1 PTGER3 PTGER4 RASL11A RPS5 SENP8 SLC25A26 SOX9 STK39 TBX3 TCF19 TNS3 WNT4

Column: 41588_2024_1900_MOESM4_ESM.xlsx-ST6_-_SNP-gene_associations-Unnamed_16
Genes (29): ABHD12B ADAMTS9 BMP2 BMP5 CCND2 COL4A2 DUSP1 EIF3H FKBP5 FMN2 HHIP HPGD LPAR1 NTN4 RREB1 SLCO2A1 SMAD3 SMAD6 SMAD7 STARD13 TANC1 TBX3 TCF7L2 TET2 TOX2 TTC22 VAV2 VTI1A ZMIZ1

Column: 41588_2024_1900_MOESM4_ESM.xlsx-ST9_-_Druggable_genes-Supplementary_Table_9_Table_showing_the_potential_for_each_gene_identified_in_the_integrative_analysis_to_be_targetted_by_a_drug; 41588_2024_1900_MOESM7_ESM.txt--genename
Genes (155): A1CF AAMP ABHD12B ABHD16A ACTR1B ADAMTS9 ADM ANO1 ARFRP1 ARHGAP42 ARPC5 ATXN10 ATXN2 AZGP1 B3GNT8 B9D2 BAMBI BCKDHA BCL11B BCL9L BMP2 BMP4 BMP5 BOC BRD3 BRD3OS C15orf61 C6orf15 CALML4 CAMK2A CCND2 CD9 CDH1 CDH3 CDKN1A CDKN3 CDSN CDX1 CEBPB CEP126 CFAP44 CHRDL2 CLDN4 CLN6 COL4A2 CRTC3 DCBLD1 DENND5A DIP2B DSTYK DUSP1 DYNLRB1 EDN1 EIF3H FADS1 FEM1B FHL3 FKBP5 FMN2 FOXC2 FUT2 FUT3 FUT5 FUT6 GJC3 GNA12 GPATCH1 GPBAR1 GREM1 HHIP HPGD KCNE3 KLF5 KLHDC8A LAMA5 LAMC1 LIPT2 LMOD1 LPAR1 LPCAT1 LRP1 LRRIQ4 MAB21L2 MAP1LC3A MAP2K5 METRNL MICA MUSTN1 MYC MYNN NDUFA11 NID2 NRTN NTN4 NUAK2 OR2AE1 PCNT PIAS1 PIBF1 PITX1 PLEKHG6 POLD3 POU2AF2 POU2AF3 POU5F1B PREX1 PSORS1C1 PTGER3 PTGER4 PYGL QTGAL RASL11A RIPOR3 RPS5 RREB1 SENP8 SFMBT1 SH2B3 SIRAL2 SKOR1 SLC25A26 SLC6A7 SLCO2A1 SMAD3 SMAD6 SMAD7 SMC1B SOX9 SPO11 STARD13 STK39 SWAP70 TANC1 TANGO6 TBCD TBX3 TCF19 TCF7L2 TERT TET2 TGFB1 TMBIM1 TMCC2 TNFRSF6B TNS3 TOX2 TRIM4 TTC22 VARS2 VAV2 VMAC VTI1A WNT4 ZMIZ1 ZNRF3
